Paper: PMC7820816
Gene lists read by software from the paper's tables and supplementary files (Rummagene). Names were converted to human gene symbols, whatever the organism studied; row order is not kept.

Column: Table_1.XLSX-Figure_1-Emesis_and_Defectaion-Ferret_Number; Table_1.XLSX-Figure_3-GMA-FFT-Ferret_Number; Table_1.XLSX-Figure_3-GMA-FFT-Ferret_Number_1; Table_1.XLSX-Figure_4-DFA-Ferret_Number; Table_1.XLSX-Figure_5-Entropy-Ferret_Number; and 1 more
Caption: s. The code for DFA analysis in the MATLAB software was provided in the **Supplementary Material**  Click here for additional data file
Genes (6): ATP5PF F2 F3 F5 F7 F8
